Gene lists read by software from the paper's tables and supplementary files (Rummagene). Names were converted to human gene symbols, whatever the organism studied; row order is not kept.

Genes (9): CCNG2 E2F1 MARCKS MTMR3 PDPK1 SLC2A1 SRCIN1 USP28 ZEB2
Column: fmolb-11-1330144.nxml-TABLE_1-Target_pathways_Proteins

Genes (8): CCNG2 E2F1 MARCKS MTMR3 PDPK1 SLC2A1 SRCIN1 USP28
Column: Table1.DOCX-0-Target_pathways_Proteins

Paper: PMC10918471
